Paper: PMC11867135
Gene lists read by software from the paper's tables and supplementary files (Rummagene). Names were converted to human gene symbols, whatever the organism studied; row order is not kept.

Column: BLOOD_BLD-2024-026066-mmc1.pdf-0-Target
Genes (7): CD33 CD14 CD34 CD207 CSF1R CX3CR1 PTPRC

Column: BLOOD_BLD-2024-026066-mmc2.xlsx-Supplemental_Table4-Unnamed_3
Genes (10): FBXW7 CEBPA HRAS FLT3 SH2B3 ASXL1 RAD21 LUC7L2 BRAF EZH2
